Paper: PMC8021586 (part 1 of 2)
Gene lists read by software from the paper's tables and supplementary files (Rummagene). Names were converted to human gene symbols, whatever the organism studied; row order is not kept.

Column: 41598_2021_86974_MOESM3_ESM.xlsx-1_desma-Predicted_TFs-TF
Caption: revealed 14 and 7 muscle-related TFs unique to desma and desmb, respectively (Supplementary Table **S2**)  Supplementary Table S2
Genes (585): AEBP2, ALX3, ALX4, AR, ARID3A, ARID3B, ARNT, ARNT2, ARRB1, ARX, ASCL1, ASCL2, ATF2, ATF3, ATF4, ATF5, ATF6, ATM, ATOH7, ATOH8, BACH1, BACH2, BARX1, BARX2, BATF, BCL11A, BCL3, BCL6, BCOR, BDP1, BHLHA15, BHLHE22, BHLHE23, BHLHE40, BPTF, BRCA1, BRD2, BRD3, BRD4, BRD7, BRF1, BTAF1, CAMTA2, CBFB, CBX1, CBX3, CCNT2, CDK7, CDK8, CDK9, CDX2, CEBPA, CEBPB, CEBPD, CEBPG, CENPA, CHD1, CHD7, CIITA, CLOCK, CPEB1, CREB1, CREB3L1, CREBBP, CTBP2, CTCF, CTCFL, CTF1, CUX1, DBP, DDIT3, DDX5, DMRT1, DMRT2, DUX4, DUXA, E2F1, E2F2, E2F3, E2F4, E2F6, E2F7, EBF1, EED, EGR1, EGR2, EGR3, EGR4, EHF, ELF1, ELF2, ELF4, ELK1, ELK3, ELL2, ELSPBP1, EN2, ENO1, EOMES, EP300, EPAS1, EPOP, ERG, ERMAP, ESR1, ESR2, ESRRA, ESRRG, ESX1, ETS1, ETS2, ETV4, ETV5, ETV7, EVX1, EVX2, EWSR1, EZH1, EZH2, FEZF1, FIGLA, FLI1, FOS, FOSB, FOSL1, FOSL2, FOXA1, FOXA2, FOXA3, FOXC1, FOXC2, FOXD1, FOXD3, FOXD4, FOXF1, FOXF2, FOXG1, FOXH1, FOXI1, FOXJ1, FOXJ2, FOXJ3, FOXK1, FOXK2, FOXM1, FOXN3, FOXO1, FOXO3, FOXO4, FOXP1, FOXP2, FOXP3, FOXP4, FOXQ1, FUBP1, GABPA, GATA1, GATA2, GATA3, GATA4, GATA5, GATA6, GBX2, GCM1, GFI1, GFI1B, GLI1, GLI2, GLI3, GLYR1, GMEB2, GRHL2, GRHL3, GSX1, GSX2, GTF2B, GTF2I, GTF3C2, GUCY2D, HAND1, HAND2, HCFC1, HDAC2, HDAC3, HDAC6, HES4, HEY1, HIC1, HIF1A, HIVEP1, HIVEP2, HLTF, HMG20B, HMGA1, HMGA2, HNF1A, HNF1B, HNF4A, HOXA10, HOXA11, HOXA13, HOXA4, HOXA5, HOXA6, HOXA9, HOXB13, HOXB2, HOXB3, HOXB4, HOXB6, HOXB7, HOXB8, HOXB9, HOXC10, HOXC4, HOXC5, HOXC6, HOXC9, HOXD1, HOXD10, HOXD13, HOXD3, HOXD8, HSF1, HSF2, ICE1, ICE2, IKZF1, INSM1, IRF1, IRF2, IRF3, IRF4, IRF5, IRF6, IRF7, IRF8, IRF9, IRX4, ISL1, ISX, JMJD6, JUN, JUND, KAT5, KAT8, KDM1A, KDM5A, KDM5B, KLF1, KLF11, KLF13, KLF15, KLF16, KLF3, KLF4, KLF5, KLF6, KLF7, KLF9, KMT2A, KMT2B, LBX1, LBX2, LCOR, LEF1, LHX2, LHX9, LIN9, LMNB1, LMO2, LMX1A, LMX1B, LTF, LYL1, MAF, MAFA, MAFB, MAFF, MAFG, MAFK, MAX, MAZ, MBD3, MECP2, MED1, MEF2A, MEF2C, MEIS1, MEIS2, MEIS3, MEOX1, MEOX2, MGA, MITF, MIXL1, MLXIPL, MNX1, MRE11, MSX2, MTA3, MXI1, MYB, MYBL2, MYC, MYEF2, MYF6, MYH11, MYOD1, MYOG, MZF1, NANOG, NCOR1, NCOR2, NEUROD1, NEUROD4, NEUROG3, NFATC1, NFATC4, NFE2, NFE2L2, NFIA, NFIB, NFIC, NFIL3, NFIX, NFKB1, NFYA, NFYB, NFYC, NHLH1, NHLH2, NIPBL, NKX2-3, NKX3-1, NKX6-1, NOBOX, NOTCH1, NOTO, NR0B1, NR1D2, NR1I2, NR2C1, NR2C2, NR2E3, NR2F1, NR2F2, NR3C1, NR3C2, NR4A1, NR4A2, NR4A3, NR5A2, NR6A1, NRF1, NSD2, OLIG1, OLIG2, OLIG3, ONECUT2, ORC1, OSR2, OTP, OTX2, PATZ1, PAX2, PAX3, PAX4, PAX5, PAX6, PBX1, PBX3, PCGF2, PDX1, PGR, PHF8, PHOX2A, PHOX2B, PIAS1, PKNOX1, PKNOX2, PLAG1, PML, POLR2A, POLR3A, POU1F1, POU2AF1, POU2F1, POU2F2, POU2F3, POU3F2, POU3F3, POU3F4, POU4F1, POU4F2, POU4F3, POU5F1, POU6F1, PPARA, PPARD, PPARG, PPARGC1A, PRAME, PRDM1, PRKDC, PURA, RAC3, RAD21, RARA, RARB, RARG, RAX, RAX2, RB1, RBCK1, RBL2, RBPJ, RCOR1, RELA, REPIN1, REST, RFX1, RFX2, RFX3, RFX5, RNF2, RORC, RREB1, RUNX1, RUNX1T1, RUNX2, RUNX3, RXRA, RXRB, RXRG, SALL4, SAP30, SATB1, SCRT2, SETDB1, SHOX2, SIN3A, SIX1, SIX3, SIX4, SIX5, SMAD1, SMAD3, SMAD4, SMARCA4, SMARCC1, SMC1A, SMC3, SNAI3, SOX1, SOX10, SOX11, SOX12, SOX13, SOX15, SOX17, SOX2, SOX3, SOX30, SOX5, SOX9, SP1, SP2, SP3, SP4, SP7, SP8, SPDEF, SPI1, SPIB, SRC, SREBF1, SREBF2, SRF, SRY, STAG1, STAT1, STAT2, STAT3, STAT4, STAT5A, STAT5B, STAT6, SUMO1, SUMO2, SUZ12, TAF1, TAF3, TAL1, TBL1XR1, TBP, TBPL2, TBX2, TBX22, TBX4, TBX5, TBXT, TCF12, TCF15, TCF21, TCF3, TCF4, TCF7L2, TEAD1, TEAD2, TEAD3, TEAD4, TEF, TFAP2A, TFAP2C, TFAP2D, TFAP2E, TFAP4, TFDP1, TGIF1, TGIF2, TGIF2LX, TGIF2LY, THAP1, THAP11, THRA, TLX1, TOP1, TP53, TP63, TP73, TRIM24, TRIM28, TRIM63, TWIST1, UBN1, UNCX, USF1, USF2, VAX2, VDR, VENTX, VEZF1, VSX1, VSX2, VTN, WT1, XBP1, YBX1, YBX2, YY1, ZBTB10, ZBTB17, ZBTB18, ZBTB33, ZBTB4, ZBTB7A, ZBTB7B, ZBTB7C, ZEB1, ZFHX2, ZFP42, ZIC1, ZKSCAN1, ZKSCAN4, ZMIZ1, ZNF143, ZNF148, ZNF202, ZNF219, ZNF250, ZNF263, ZNF274, ZNF280D, ZNF281, ZNF32, ZNF333, ZNF35, ZNF384, ZNF524, ZNF740, ZNF76, ZNF92, ZSCAN16, ZSCAN4

Column: 41598_2021_86974_MOESM3_ESM.xlsx-2_desmb-Predicted_TFs-TF
Caption: revealed 14 and 7 muscle-related TFs unique to desma and desmb, respectively (Supplementary Table **S2**)  Supplementary Table S2
Genes (532): AIRE, ALX1, ALX3, ALX4, AR, ARID3A, ARID5B, ARNT, ARRB1, ARX, ASCL1, ASCL2, ATF1, ATF2, ATF3, ATF5, ATOH8, BACH1, BACH2, BARHL1, BARX2, BATF, BCL11A, BCL3, BCL6, BDP1, BHLHE40, BHLHE41, BMI1, BPTF, BRCA1, BRD2, BRD3, BRD4, BRD7, BRF1, BSX, BTAF1, CBFB, CBX3, CCNT2, CDC5L, CDK7, CDK8, CDK9, CDX2, CEBPA, CEBPB, CEBPZ, CENPA, CHD1, COL11A2, CPEB1, CREB1, CREBBP, CTBP2, CTCF, CTNNB1, CUX1, DDIT3, DDX5, DLX4, DLX6, DMBX1, DMRT1, DMRT2, DRGX, DUX4, E2F1, E2F3, E2F4, E2F6, E2F7, E2F8, EBF1, EED, EGR1, EGR2, EGR3, EGR4, EHF, ELF1, ELF5, ELK1, ELK3, ELL2, ELSPBP1, EMX1, EMX2, EOMES, EP300, EPAS1, EPOP, ERG, ESR1, ESR2, ESRRA, ETS1, ETS2, ETV4, ETV5, EWSR1, EZH1, EZH2, FERD3L, FEV, FIGLA, FLI1, FOS, FOSB, FOSL1, FOSL2, FOXA1, FOXA2, FOXA3, FOXC1, FOXD1, FOXD3, FOXD4, FOXF2, FOXG1, FOXH1, FOXI1, FOXI2, FOXJ1, FOXJ2, FOXJ3, FOXK1, FOXL2, FOXM1, FOXN3, FOXO1, FOXO3, FOXO4, FOXO6, FOXP1, FOXP2, FOXP3, FOXP4, FOXQ1, FUBP1, GATA1, GATA2, GATA3, GATA4, GATA5, GATA6, GCM2, GFI1B, GLI1, GLI2, GLI3, GLYR1, GRHL2, GRHL3, GSX1, GSX2, GTF2B, GTF2I, GTF2IRD1, GTF3C2, HAND1, HAND2, HBP1, HCFC1, HDAC1, HDAC2, HDAC3, HDAC6, HEY1, HEY2, HIC1, HIF1A, HIRA, HIVEP1, HIVEP2, HLF, HLTF, HLX, HMGA1, HMX1, HMX2, HMX3, HNF1A, HNF4A, HNF4G, HOXA1, HOXA10, HOXA13, HOXA4, HOXA6, HOXA7, HOXA9, HOXB13, HOXB4, HOXB6, HOXB8, HOXB9, HOXD10, HOXD13, HOXD8, HSF1, ICE2, ID2, IKZF1, IL6, INSM1, IRF1, IRF2, IRF3, IRF4, IRF5, IRF6, IRF8, IRF9, IRX4, ISX, JMJD6, JUN, JUNB, JUND, KDM1A, KDM5B, KLF1, KLF15, KLF3, KLF4, KLF5, KMT2B, LBX1, LBX2, LEF1, LHX2, LIN54, LIN9, LMO2, LMX1B, LYL1, MAF, MAFA, MAFB, MAFF, MAFG, MAFK, MAX, MAZ, MBD3, MED1, MEF2A, MEF2C, MEIS1, MEIS3, MESP1, MGA, MITF, MIXL1, MNX1, MRE11, MSX1, MTA3, MXI1, MYB, MYBL1, MYBL2, MYC, MYEF2, MYF6, MYH11, MYOD1, MYRF, NANOG, NCOR1, NCOR2, NEUROD1, NEUROD4, NEUROG3, NFAT5, NFATC1, NFATC2, NFATC3, NFATC4, NFE2, NFE2L1, NFE2L2, NFIA, NFIC, NFIL3, NFYB, NHLH1, NHLH2, NIPBL, NKX2-1, NKX2-3, NKX3-1, NKX6-1, NKX6-3, NOBOX, NOTCH1, NPAT, NR1I2, NR1I3, NR2C2, NR2E3, NR2F1, NR2F2, NR2F6, NR3C1, NR3C2, NR4A1, NR5A2, NR6A1, NRF1, NSD2, ONECUT2, ONECUT3, OTP, OTX2, PATZ1, PAX2, PAX3, PAX5, PAX6, PAX7, PBX1, PBX2, PBX3, PCGF2, PDX1, PEBP1, PGR, PHOX2A, PHOX2B, PIAS1, PITX2, PKNOX1, PKNOX2, PLAG1, PLAU, PML, POLR2A, POLR3A, POU1F1, POU2AF1, POU2F1, POU2F2, POU2F3, POU3F2, POU4F2, POU4F3, POU5F1, POU6F1, PPARG, PPARGC1A, PRDM1, PROP1, PRRX2, PTEN, PTF1A, PURA, RAC3, RAD21, RARA, RARB, RARG, RAX2, RB1, RBCK1, RBL2, RBPJ, RCOR1, RELA, REPIN1, REST, RFX2, RFX5, RNF2, RREB1, RUNX1, RUNX1T1, RUNX2, RUNX3, RXRA, RXRG, SAP30, SATB1, SETDB1, SHOX2, SIN3A, SIX5, SMAD1, SMAD3, SMAD4, SMARCA4, SMARCB1, SMARCC1, SMARCC2, SMC1A, SMC3, SNAI1, SNAI2, SNAI3, SOX10, SOX11, SOX12, SOX13, SOX15, SOX17, SOX18, SOX2, SOX3, SOX30, SOX4, SOX5, SOX7, SP1, SP2, SP3, SP4, SP7, SPDEF, SPI1, SPIB, SPZ1, SRC, SREBF1, SREBF2, SRF, SRY, STAG1, STAT1, STAT2, STAT3, STAT5A, STAT5B, STAT6, SUMO2, SUPT20H, SUZ12, TAF1, TAF3, TAL1, TBL1X, TBL1XR1, TBP, TBPL2, TBX10, TBX2, TBX21, TBX4, TBX5, TBXT, TCF12, TCF21, TCF3, TCF4, TCF7, TCF7L2, TEAD4, TEF, TFAP2A, TFAP2C, TFAP2D, TFAP4, TFE3, TGIF1, TGIF2, TGIF2LY, THAP1, THAP11, THAP12, TLX1, TLX3, TOP1, TOPORS, TP53, TP63, TP73, TRIM24, TRIM28, TRIM63, TWIST1, TWIST2, UBTF, UNCX, USF1, USF2, VDR, VENTX, VEZF1, VSX2, WT1, YY1, YY2, ZBTB10, ZBTB17, ZBTB18, ZBTB3, ZBTB33, ZBTB49, ZBTB6, ZBTB7A, ZBTB7B, ZBTB7C, ZEB1, ZFHX3, ZIC1, ZIC3, ZIC5, ZKSCAN4, ZMIZ1, ZNF143, ZNF148, ZNF202, ZNF217, ZNF219, ZNF232, ZNF250, ZNF263, ZNF274, ZNF280D, ZNF281, ZNF333, ZNF35, ZNF384, ZNF524, ZNF589, ZNF713, ZNF740, ZNF76, ZNF92, ZSCAN16, ZSCAN4

Column: 41598_2021_86974_MOESM3_ESM.xlsx-3_Common_and_unique_TFs-TFs_unique_to_desma
Caption: revealed 14 and 7 muscle-related TFs unique to desma and desmb, respectively (Supplementary Table **S2**)  Supplementary Table S2
Genes (149): AEBP2, ARID3B, ARNT2, ATF4, ATF6, ATM, ATOH7, BARX1, BCOR, BHLHA15, BHLHE22, BHLHE23, CAMTA2, CBX1, CEBPD, CEBPG, CHD7, CIITA, CLOCK, CREB3L1, CTCFL, CTF1, DBP, DUXA, E2F2, ELF2, ELF4, EN2, ENO1, ERMAP, ESRRG, ESX1, ETV7, EVX1, EVX2, FEZF1, FOXC2, FOXF1, FOXK2, GABPA, GBX2, GCM1, GFI1, GMEB2, GUCY2D, HES4, HMG20B, HMGA2, HNF1B, HOXA11, HOXA5, HOXB2, HOXB3, HOXB7, HOXC10, HOXC4, HOXC5, HOXC6, HOXC9, HOXD1, HOXD3, HSF2, ICE1, IRF7, ISL1, KAT5, KAT8, KDM5A, KLF11, KLF13, KLF16, KLF6, KLF7, KLF9, KMT2A, LCOR, LHX9, LMNB1, LMX1A, LTF, MECP2, MEIS2, MEOX1, MEOX2, MLXIPL, MSX2, MYOG, MZF1, NFIB, NFIX, NFKB1, NFYA, NFYC, NOTO, NR0B1, NR1D2, NR2C1, NR4A2, NR4A3, OLIG1, OLIG2, OLIG3, ORC1, OSR2, PAX4, PHF8, POU3F3, POU3F4, POU4F1, PPARA, PPARD, PRAME, PRKDC, RAX, RFX1, RFX3, RORC, RXRB, SALL4, SCRT2, SIX1, SIX3, SIX4, SOX1, SOX9, SP8, STAT4, SUMO1, TBX22, TCF15, TEAD1, TEAD2, TEAD3, TFAP2E, TFDP1, TGIF2LX, THRA, UBN1, VAX2, VSX1, VTN, XBP1, YBX1, YBX2, ZBTB4, ZFHX2, ZFP42, ZKSCAN1, ZNF32

Column: 41598_2021_86974_MOESM3_ESM.xlsx-3_Common_and_unique_TFs-TFs_unique_to_desmb
Caption: revealed 14 and 7 muscle-related TFs unique to desma and desmb, respectively (Supplementary Table **S2**)  Supplementary Table S2
Genes (96): AIRE, ALX1, ARID5B, ATF1, BARHL1, BHLHE41, BMI1, BSX, CDC5L, CEBPZ, COL11A2, CTNNB1, DLX4, DLX6, DMBX1, DRGX, E2F8, ELF5, EMX1, EMX2, FERD3L, FEV, FOXI2, FOXL2, FOXO6, GCM2, GTF2IRD1, HBP1, HDAC1, HEY2, HIRA, HLF, HLX, HMX1, HMX2, HMX3, HNF4G, HOXA1, HOXA7, ID2, IL6, JUNB, LIN54, MESP1, MSX1, MYBL1, MYRF, NFAT5, NFATC2, NFATC3, NFE2L1, NKX2-1, NKX6-3, NPAT, NR1I3, NR2F6, ONECUT3, PAX7, PBX2, PEBP1, PITX2, PLAU, PROP1, PRRX2, PTEN, PTF1A, SMARCB1, SMARCC2, SNAI1, SNAI2, SOX18, SOX4, SOX7, SPZ1, SUPT20H, TBL1X, TBX10, TBX21, TCF7, TFE3, THAP12, TLX3, TOPORS, TWIST2, UBTF, YY2, ZBTB3, ZBTB49, ZBTB6, ZFHX3, ZIC3, ZIC5, ZNF217, ZNF232, ZNF589, ZNF713

Column: 41598_2021_86974_MOESM3_ESM.xlsx-3_Common_and_unique_TFs-Common_TFs
Caption: revealed 14 and 7 muscle-related TFs unique to desma and desmb, respectively (Supplementary Table **S2**)  Supplementary Table S2
Genes (436): ALX3, ALX4, AR, ARID3A, ARNT, ARRB1, ARX, ASCL1, ASCL2, ATF2, ATF3, ATF5, ATOH8, BACH1, BACH2, BARX2, BATF, BCL11A, BCL3, BCL6, BDP1, BHLHE40, BPTF, BRCA1, BRD2, BRD3, BRD4, BRD7, BRF1, BTAF1, CBFB, CBX3, CCNT2, CDK7, CDK8, CDK9, CDX2, CEBPA, CEBPB, CENPA, CHD1, CPEB1, CREB1, CREBBP, CTBP2, CTCF, CUX1, DDIT3, DDX5, DMRT1, DMRT2, DUX4, E2F1, E2F3, E2F4, E2F6, E2F7, EBF1, EED, EGR1, EGR2, EGR3, EGR4, EHF, ELF1, ELK1, ELK3, ELL2, ELSPBP1, EOMES, EP300, EPAS1, EPOP, ERG, ESR1, ESR2, ESRRA, ETS1, ETS2, ETV4, ETV5, EWSR1, EZH1, EZH2, FIGLA, FLI1, FOS, FOSB, FOSL1, FOSL2, FOXA1, FOXA2, FOXA3, FOXC1, FOXD1, FOXD3, FOXD4, FOXF2, FOXG1, FOXH1, FOXI1, FOXJ1, FOXJ2, FOXJ3, FOXK1, FOXM1, FOXN3, FOXO1, FOXO3, FOXO4, FOXP1, FOXP2, FOXP3, FOXP4, FOXQ1, FUBP1, GATA1, GATA2, GATA3, GATA4, GATA5, GATA6, GFI1B, GLI1, GLI2, GLI3, GLYR1, GRHL2, GRHL3, GSX1, GSX2, GTF2B, GTF2I, GTF3C2, HAND1, HAND2, HCFC1, HDAC2, HDAC3, HDAC6, HEY1, HIC1, HIF1A, HIVEP1, HIVEP2, HLTF, HMGA1, HNF1A, HNF4A, HOXA10, HOXA13, HOXA4, HOXA6, HOXA9, HOXB13, HOXB4, HOXB6, HOXB8, HOXB9, HOXD10, HOXD13, HOXD8, HSF1, ICE2, IKZF1, INSM1, IRF1, IRF2, IRF3, IRF4, IRF5, IRF6, IRF8, IRF9, IRX4, ISX, JMJD6, JUN, JUND, KDM1A, KDM5B, KLF1, KLF15, KLF3, KLF4, KLF5, KMT2B, LBX1, LBX2, LEF1, LHX2, LIN9, LMO2, LMX1B, LYL1, MAF, MAFA, MAFB, MAFF, MAFG, MAFK, MAX, MAZ, MBD3, MED1, MEF2A, MEF2C, MEIS1, MEIS3, MGA, MITF, MIXL1, MNX1, MRE11, MTA3, MXI1, MYB, MYBL2, MYC, MYEF2, MYF6, MYH11, MYOD1, NANOG, NCOR1, NCOR2, NEUROD1, NEUROD4, NEUROG3, NFATC1, NFATC4, NFE2, NFE2L2, NFIA, NFIC, NFIL3, NFYB, NHLH1, NHLH2, NIPBL, NKX2-3, NKX3-1, NKX6-1, NOBOX, NOTCH1, NR1I2, NR2C2, NR2E3, NR2F1, NR2F2, NR3C1, NR3C2, NR4A1, NR5A2, NR6A1, NRF1, NSD2, ONECUT2, OTP, OTX2, PATZ1, PAX2, PAX3, PAX5, PAX6, PBX1, PBX3, PCGF2, PDX1, PGR, PHOX2A, PHOX2B, PIAS1, PKNOX1, PKNOX2, PLAG1, PML, POLR2A, POLR3A, POU1F1, POU2AF1, POU2F1, POU2F2, POU2F3, POU3F2, POU4F2, POU4F3, POU5F1, POU6F1, PPARG, PPARGC1A, PRDM1, PURA, RAC3, RAD21, RARA, RARB, RARG, RAX2, RB1, RBCK1, RBL2, RBPJ, RCOR1, RELA, REPIN1, REST, RFX2, RFX5, RNF2, RREB1, RUNX1, RUNX1T1, RUNX2, RUNX3, RXRA, RXRG, SAP30, SATB1, SETDB1, SHOX2, SIN3A, SIX5, SMAD1, SMAD3, SMAD4, SMARCA4, SMARCC1, SMC1A, SMC3, SNAI3, SOX10, SOX11, SOX12, SOX13, SOX15, SOX17, SOX2, SOX3, SOX30, SOX5, SP1, SP2, SP3, SP4, SP7, SPDEF, SPI1, SPIB, SRC, SREBF1, SREBF2, SRF, SRY, STAG1, STAT1, STAT2, STAT3, STAT5A, STAT5B, STAT6, SUMO2, SUZ12, TAF1, TAF3, TAL1, TBL1XR1, TBP, TBPL2, TBX2, TBX4, TBX5, TBXT, TCF12, TCF21, TCF3, TCF4, TCF7L2, TEAD4, TEF, TFAP2A, TFAP2C, TFAP2D, TFAP4, TGIF1, TGIF2, TGIF2LY, THAP1, THAP11, TLX1, TOP1, TP53, TP63, TP73, TRIM24, TRIM28, TRIM63, TWIST1, UNCX, USF1, USF2, VDR, VENTX, VEZF1, VSX2, WT1, YY1, ZBTB10, ZBTB17, ZBTB18, ZBTB33, ZBTB7A, ZBTB7B, ZBTB7C, ZEB1, ZIC1, ZKSCAN4, ZMIZ1, ZNF143, ZNF148, ZNF202, ZNF219, ZNF250, ZNF263, ZNF274, ZNF280D, ZNF281, ZNF333, ZNF35, ZNF384, ZNF524, ZNF740, ZNF76, ZNF92, ZSCAN16, ZSCAN4

Column: 41598_2021_86974_MOESM3_ESM.xlsx-5_Unique_to_desma_GO-BP-Genes
Caption: revealed 14 and 7 muscle-related TFs unique to desma and desmb, respectively (Supplementary Table **S2**)  Supplementary Table S2
Genes (85): AEBP2, ARNT2, ATF4, ATM, ATOH7, BCOR, CAMTA2, CEBPG, CHD7, CIITA, CLOCK, CREB3L1, CTCFL, CTF1, E2F2, ELF2, ELF4, ENO1, ERMAP, ESX1, FOXC2, FOXF1, FOXK2, GABPA, GCM1, GFI1, HMGA2, HNF1B, HOXA11, HOXA5, HOXB2, HOXD3, HSF2, ICE1, IRF7, ISL1, KAT5, KAT8, KDM5A, KLF11, KLF6, KLF9, LTF, MECP2, MEIS2, MEOX1, MEOX2, MLXIPL, MSX2, MYOG, NFIB, NFKB1, NFYA, NR0B1, NR1D2, NR4A2, NR4A3, ORC1, OSR2, PHF8, POU3F3, POU4F1, PPARA, PPARD, PRAME, PRKDC, RFX3, RORC, SCRT2, SIX1, SIX3, SIX4, SOX9, STAT4, SUMO1, TEAD1, TFDP1, THRA, UBN1, VAX2, VTN, XBP1, YBX1, YBX2, ZFP42

Column: 41598_2021_86974_MOESM3_ESM.xlsx-5_Unique_to_desma_GO-BP-Unnamed_9
Caption: revealed 14 and 7 muscle-related TFs unique to desma and desmb, respectively (Supplementary Table **S2**)  Supplementary Table S2
Genes (73): ARNT2, ATF4, ATF6, ATM, BARX1, BCOR, BHLHA15, CEBPG, CHD7, CIITA, CLOCK, CREB3L1, CTCFL, CTF1, E2F2, ENO1, ERMAP, FOXC2, FOXF1, GABPA, GCM1, GFI1, GMEB2, HMG20B, HMGA2, HOXA11, HOXA5, HOXD3, HSF2, IRF7, ISL1, KAT5, KAT8, KLF11, KLF9, LMNB1, LMX1A, LTF, MEIS2, MEOX1, MEOX2, MLXIPL, MSX2, NFIB, NFKB1, NFYC, NR0B1, NR1D2, NR4A3, ORC1, OSR2, PHF8, POU3F4, POU4F1, PPARA, PPARD, PRAME, PRKDC, RAX, RFX3, RORC, SIX1, SIX3, SIX4, SOX9, SUMO1, TCF15, TEAD2, TFDP1, THRA, VTN, XBP1, ZFP42

Column: 41598_2021_86974_MOESM3_ESM.xlsx-5_Unique_to_desma_GO-BP-Unnamed_10
Caption: revealed 14 and 7 muscle-related TFs unique to desma and desmb, respectively (Supplementary Table **S2**)  Supplementary Table S2
Genes (58): ATF4, ATF6, ATM, BCOR, BHLHA15, CEBPD, CEBPG, CHD7, CIITA, CLOCK, CREB3L1, CTCFL, ENO1, ESRRG, FOXF1, GBX2, GFI1, GMEB2, HMGA2, HNF1B, HOXA11, HOXA5, HOXD3, ICE1, IRF7, ISL1, KAT5, KLF11, KLF9, LMX1A, LTF, MEOX1, MLXIPL, NFIX, NFKB1, NR0B1, NR1D2, NR4A3, ORC1, POU4F1, PPARA, PPARD, PRAME, PRKDC, RORC, SALL4, SIX1, SIX3, SIX4, SOX9, SUMO1, TEAD1, TEAD3, TFDP1, THRA, VSX1, XBP1, YBX1

Column: 41598_2021_86974_MOESM3_ESM.xlsx-5_Unique_to_desma_GO-BP-Unnamed_11
Caption: revealed 14 and 7 muscle-related TFs unique to desma and desmb, respectively (Supplementary Table **S2**)  Supplementary Table S2
Genes (37): ATF4, ATF6, ATM, BCOR, CEBPG, CHD7, ENO1, FOXK2, GFI1, HMGA2, HOXA11, HOXA5, HOXD3, ISL1, LTF, MEIS2, MEOX1, NFIX, NFKB1, NR0B1, NR4A3, PHF8, POU3F4, POU4F1, PPARD, PRAME, PRKDC, RAX, RORC, SALL4, SIX1, SOX9, TEAD1, TEAD2, THRA, VSX1, XBP1

Column: 41598_2021_86974_MOESM3_ESM.xlsx-5_Unique_to_desma_GO-BP-Unnamed_12
Caption: revealed 14 and 7 muscle-related TFs unique to desma and desmb, respectively (Supplementary Table **S2**)  Supplementary Table S2
Genes (28): ATF4, ATM, CHD7, CLOCK, CTF1, ESRRG, GFI1, GMEB2, HOXA5, HOXD3, ICE1, IRF7, ISL1, KAT5, NFKB1, NR1D2, NR4A3, PHF8, POU3F3, POU4F1, PPARD, PRAME, RORC, SIX1, SIX3, STAT4, YBX1, ZBTB4

Column: 41598_2021_86974_MOESM3_ESM.xlsx-5_Unique_to_desma_GO-BP-Unnamed_13
Caption: revealed 14 and 7 muscle-related TFs unique to desma and desmb, respectively (Supplementary Table **S2**)  Supplementary Table S2
Genes (25): ATF4, BARX1, CHD7, CTF1, ENO1, GABPA, GFI1, HMGA2, HOXA11, KLF13, MECP2, NFKB1, NR0B1, NR2C1, POU3F3, POU4F1, RAX, RORC, SOX1, SOX9, STAT4, TFAP2E, THRA, YBX1, ZBTB4

Column: 41598_2021_86974_MOESM3_ESM.xlsx-5_Unique_to_desma_GO-BP-Unnamed_14
Caption: revealed 14 and 7 muscle-related TFs unique to desma and desmb, respectively (Supplementary Table **S2**)  Supplementary Table S2
Genes (23): ATF4, CEBPD, ENO1, HMGA2, HOXA11, KAT5, MEOX2, NFIX, NFKB1, NR4A2, PHF8, POU3F3, POU4F1, PPARA, PRAME, PRKDC, RORC, SIX1, SIX4, SOX1, SOX9, TBX22, ZBTB4

Column: 41598_2021_86974_MOESM3_ESM.xlsx-5_Unique_to_desma_GO-BP-Unnamed_15
Caption: revealed 14 and 7 muscle-related TFs unique to desma and desmb, respectively (Supplementary Table **S2**)  Supplementary Table S2
Genes (23): ATM, CTCFL, ENO1, HOXD3, KAT5, LMNB1, MECP2, MEOX1, NFKB1, POU3F3, POU4F1, PPARD, PRAME, RORC, RXRB, SALL4, SIX1, SIX4, SOX9, TBX22, THRA, YBX1, ZBTB4

Column: 41598_2021_86974_MOESM3_ESM.xlsx-5_Unique_to_desma_GO-BP-Unnamed_16
Caption: revealed 14 and 7 muscle-related TFs unique to desma and desmb, respectively (Supplementary Table **S2**)  Supplementary Table S2
Genes (20): CEBPD, ENO1, HMG20B, HOXC10, ISL1, LTF, MECP2, MEOX2, NFKB1, NR4A3, POU3F4, POU4F1, PRAME, SALL4, SCRT2, SIX4, SOX9, SUMO1, YBX1, YBX2

Column: 41598_2021_86974_MOESM3_ESM.xlsx-5_Unique_to_desma_GO-BP-Unnamed_17
Caption: revealed 14 and 7 muscle-related TFs unique to desma and desmb, respectively (Supplementary Table **S2**)  Supplementary Table S2
Genes (18): DBP, E2F2, HMG20B, KAT5, KAT8, LTF, MECP2, MEOX1, MEOX2, NFKB1, NFYA, NR4A2, POU3F3, SCRT2, SOX9, TBX22, YBX1, ZKSCAN1

Column: 41598_2021_86974_MOESM3_ESM.xlsx-5_Unique_to_desma_GO-BP-Unnamed_18
Caption: revealed 14 and 7 muscle-related TFs unique to desma and desmb, respectively (Supplementary Table **S2**)  Supplementary Table S2
Genes (14): ATF6, HOXA11, HOXC10, KAT5, MEOX1, MLXIPL, NR2C1, SIX3, SIX4, SOX9, SUMO1, TEAD2, YBX2, ZKSCAN1
